Paper: PMC7282675
Source: Rummagene, which extracts columns of genes from supplementary tables. Genes are given as human symbols even where the study used another organism, and not in the table's order.

Column: pgen.1008743.s018.xlsx-2_Upstream_regulators-Supplementary_Table_10_Pathway_analysis_of_CHI01_PDX_mammary_gland_tumor_vs_lung_met_RNA-seq_comparative_analysis
Caption: models, KRAS signalling was significantly elevated in metastatic PDX tissue relative to primary tumor (**S10**)  Pathway analysis of CHI01 PDX mammary gland tumor vs. lung met RNA-seq comparative analysis.Pathway analysis of RNA sequencing DESeq2 results of PDX mammary gland tumors compared to spontaneous lung metastases downloaded from the 2019 Alzubi et.al article Additional File 10 [35]. Sheet1: Pathway analysis. Sheet2: Upstream regulator analysis(XLSX)  Click here for additional data file
Genes (785): ABCC8, ACACB, ACE2, ACKR2, ACO1, ACOX1, ACSS2, ACTA2, ACTC1, ACTG1, ACVRL1, ADCYAP1, ADIPOQ, ADORA2A, ADRB1, AGR2, AGT, AHI1, AHR, AKT1, AKT3, ALB, ALCAM, ALKBH1, ALKBH5, AMOT, AMOTL1, AMOTL2, ANGPT1, ANGPT2, ANKRD1, ANPEP, ANXA1, APBB1, APOE, APP, AQP11, AR, AREG, ARF4, ARHGAP31, ARHGDIG, ARHGEF12, ARNT, ASXL2, ATF2, ATF4, ATF6, ATG5, ATG7, ATM, ATP7B, ATXN1, AURKA, AZGP1, BAIAP2, BARX2, BAX, BCL6, BDNF, BHMT, BID, BMI1, BMX, BNIP3L, BRCA1, BRD2, BRD4, BRD7, CASP8AP2, CASR, CAT, CAV1, CBX4, CBX5, CCAR1, CCKBR, CCL5, CCN1, CCN5, CCND1, CD24, CD28, CD38, CD40LG, CD44, CDC20, CDC6, CDC73, CDCA7L, CDH1, CDH11, CDK19, CDK2, CDK2AP1, CDK4, CDK5, CDK9, CDKN1A, CDKN1B, CDKN2A, CEBPA, CEBPB, CEBPE, CELA1, CERS4, CERS5, CHCHD5, CHEK1, CHI3L1, CHUK, CIITA, CIP2A, CLDN7, CLOCK, CLPP, CNOT3, CNR1, COL18A1, COL3A1, COL4A3, COMMD1, COP1, CPT1C, CREB1, CREB3, CREBBP, CREBZF, CRTC1, CRYAB, CSF1, CSF2, CSF3, CSNK1E, CSNK2A1, CSNK2B, CST5, CTBP1, CTF1, CTNNB1, CTR9, CTSG, CUX1, CYB5R4, CYBA, CYP1A1, CYP1A2, CYP1B1, CYP51A1, CYSLTR1, DAP3, DCX, DDB2, DDIT3, DHPS, DNAJA3, DNMT3B, DPP4, DRAP1, DSP, DTX1, DYRK1A, DYRK1B, DYSF, E2F1, E2F2, E2F3, E2F4, E2F6, E2F7, E2F8, EAF2, ECM1, EDN1, EFEMP1, EFNA1, EGF, EGFR, EGLN1, EGR1, EGR2, EHF, EIF2AK4, EIF2S1, EIF3E, EIF4E, EIF4EBP1, ELAVL1, ELK4, ELOVL2, ELOVL5, EOMES, EP300, EP400, EPAS1, EPHA2, EPO, ERBB2, ERBB3, ERBB4, ERG, ERN1, ESR1, ESR2, ESRRA, ETV4, ETV5, EWSR1, EZR, F2, F2R, FAAH, FAM3B, FANCC, FANCD2, FAS, FBXO2, FBXW7, FDFT1, FGF10, FGF2, FICD, FIGLA, FLCN, FLI1, FLOT2, FLT1, FLT3, FMR1, FN1, FOS, FOXA1, FOXF2, FOXM1, FOXO1, FOXO3, FOXO4, FTMT, FZD7, FZD8, GADD45GIP1, GALNT6, GAST, GATA4, GCG, GCM1, GDF2, GGA3, GH1, GLI1, GLIPR2, GLIS2, GLS, GLUL, GNA12, GNA14, GNA15, GNAQ, GNMT, GON4L, GPAT3, GPD1, GPER1, GRHL2, GRM2, GSK3B, GSTA4, H1-2, H1-6, HBEGF, HDAC1, HDAC3, HDAC5, HELLS, HEPH, HEY1, HEY2, HFE, HGF, HGS, HIF1A, HIF1AN, HINT1, HJV, HMGA1, HMGCR, HNF1A, HNF4A, HNRNPA1, HNRNPA2B1, HOXA10, HOXA9, HOXB8, HOXB9, HOXC6, HOXC8, HOXD3, HRAS, HSD11B2, HSF1, HSF2, HSP90AA1, HSP90AB1, HSP90B1, HSPA5, HTT, HYAL1, IAPP, IARS1, IDH1, IDH2, IFI30, IFNA2, IFNG, IFRD1, IGBP1, IGF1, IGF1R, IGF2, IGF2BP1, IGFBP4, IKBKB, IKBKG, IL13, IL15, IL17A, IL1B, IL2, IL22, IL2RG, IL3, IL4, IL5, IL6, IL6R, IL7, ING1, INHA, INS, INSIG1, INSR, IPMK, IRF2, IRF3, IRF4, IRF7, IRS1, ITGB1, JAG2, JAK1, JAK2, JUN, KAT2B, KCNJ11, KCNQ1, KDM1A, KDM3A, KDM4C, KDM5B, KDM8, KIF3A, KITLG, KLF11, KLF14, KLF15, KLF3, KLF4, KLF5, KLHL40, KRAS, KRIT1, KRT14, LAMC1, LARP1, LASP1, LATS1, LCAT, LDLR, LIF, LIMA1, LIN28A, LIN9, LIPE, LLGL2, LMNA, LMNB1, LONP1, LOX, LPXN, LRBA, LRP6, LRPAP1, LRPPRC, LTBP4, MACROH2A1, MAFB, MALSU1, MAP2K1, MAP4K4, MAPK1, MAPK11, MAPK3, MAPK7, MAPKAPK3, MAPT, MARCKSL1, MAX, MB, MBD3, MBD4, MBTPS1, MCM7, MDGA2, MDK, MDM4, MED1, MED26, MED28, MED30, MEF2D, MFGE8, MFN2, MFSD2A, MIA, MITF, MKNK1, MLXIPL, MMP12, MMP3, MNT, MPZ, MRPL12, MRPL14, MRTFA, MRTFB, MSTN, MT3, MTBP, MTM1, MTOR, MTPN, MUC16, MXD1, MXD3, MXD4, MXI1, MYB, MYBL2, MYC, MYCN, MYOC, MYOCD, MYOD1, NAA30, NANOG, NCAM1, NCOA3, NCOA5, NCSTN, NDUFA13, NEDD4L, NEDD9, NEIL2, NEU3, NEUROG2, NF1, NF2, NFAT5, NFATC2, NFE2L2, NFKBIA, NFYB, NGF, NGLY1, NHERF1, NKX2-1, NKX2-3, NKX3-1, NLRC5, NME1, NOD2, NOSIP, NOTCH1, NOTCH3, NOTCH4, NOX4, NPC1, NPPB, NR0B1, NR1H3, NR3C1, NR3C2, NRAS, NRF1, NRG1, NSUN3, NSUN6, NTRK2, NUMB, NUPR1, OBP2B, OGA, OMA1, ONECUT1, OSM, PAK1, PAPOLA, PAWR, PAX3, PBRM1, PCBP2, PDCD10, PDCD4, PDGFC, PDLIM2, PDZK1IP1, PEMT, PEX5L, PGF, PGR, PHB2, PHF12, PIK3CG, PIM1, PKD1, PKM, PLA2G6, PLA2R1, PLAG1, PLCB1, PLPP3, PML, PNKP, PNN, PNPLA2, POLG, POR, POU2F2, POU5F1, PPARA, PPARG, PPARGC1A, PPARGC1B, PPBP, PPM1B, PPP1R13L, PPP3CA, PPRC1, PRKAA1, PRKAA2, PRKAG3, PRKCE, PRKCZ, PRKG1, PRL, PRMT1, PRMT5, PRMT8, PRNP, PROCR, PROK1, PROK2, PROKR1, PSEN1, PSEN2, PTEN, PTGER2, PTGES, PTH, PTK2, PTP4A1, PTP4A3, PUF60, PURB, RAB1B, RABL6, RAC1, RAF1, RARA, RASSF1, RASSF5, RB1, RBL1, RBL2, RBM5, RBX1, RCE1, REL, RELA, RET, RGCC, RHO, RHOA, RHOC, RHOJ, RICTOR, RLIM, RLN2, RNH1, ROCK1, ROCK2, ROR1, RPL11, RPS15, RRP1B, RTN2, RTN4, RUNX2, RUNX3, RUVBL1, RYR1, S100A4, S100A8, S100A9, S100P, SAFB, SAFB2, SCAP, SCGB3A2, SDCBP, SEL1L, SEMA7A, SERPINA3, SERPINF1, SFN, SFRP1, SGPP2, SH3TC2, SHH, SIN3A, SIN3B, SIRT1, SIRT3, SIRT6, SKI, SLC13A1, SLC25A13, SLC39A14, SMAD1, SMAD4, SMARCA4, SMARCB1, SMARCE1, SMC3, SMOC2, SMURF2, SMYD1, SNAI1, SNAI2, SNRNP70, SOAT1, SOD1, SOD2, SOST, SOX2, SOX4, SOX5, SP1, SP110, SP3, SPARC, SPDEF, SPHK1, SPRY2, SPZ1, SREBF1, SREBF2, SRF, SRSF1, SRSF2, SRSF3, SRSF5, SSRP1, ST6GALNAC1, STAT3, STAT4, STAT5A, STAT6, STAU1, STC1, STK11, STK4, STUB1, SULT1E1, SULT2B1, SUPT16H, SUZ12, SYVN1, TAF1, TAF4, TAL1, TAPBP, TAS1R3, TBP, TBX2, TCF12, TCF3, TCF4, TCF7L2, TCL1A, TCOF1, TEAD1, TEAD2, TEAD3, TEAD4, TENM1, TERT, TFAP2A, TFAP2C, TFAP4, TFE3, TFEB, TFF3, TFRC, TGFA, TGFB1, TGFB2, TGFB3, TGFBR2, TGFBR3, TGM2, THBS1, THRB, TLR7, TLX1, TNF, TNFRSF8, TNFSF10, TNFSF11, TNKS, TOX, TP53, TP63, TP73, TPM1, TRAF2, TRAF7, TRAP1, TREM1, TRPC4AP, TRPM8, TRPS1, TSC1, TSC2, TSHZ3, TUBB1, TWIST1, TXNRD1, UCP1, USF1, USF2, USP19, USP2, USP8, VAMP7, VCAN, VDR, VEGFA, VEGFB, VGLL3, VGLL4, VHL, VIP, VPS26B, WASF1, WASHC1, WNT1, WSB1, WT1, WWC1, XBP1, YAP1, YBX1, YOD1, YWHAE, YY1, ZBED1, ZBED6, ZBTB16, ZBTB17, ZBTB33, ZDHHC7, ZFYVE9, ZNF106, ZNF652

Column: pgen.1008743.s019.xlsx-2_Upstream_regulators-Supplementary_Table_11_Pathway_analysis_of_CHI02_PDX_mammary_gland_tumor_vs_lung_met_RNA-seq_comparative_analysis
Caption: Pathway analysis of CHI02 PDX mammary gland tumor vs. lung met RNA-seq comparative analysis.Pathway analysis of RNA sequencing DESeq2 results of PDX mammary gland tumors compared to spontaneous lung metastases downloaded from the 2019 Alzubi et.al article Additional File 10 [35]. Sheet1: Pathway analysis. Sheet2: Upstream regulator analysis(XLSX)  Click here for additional data file
Genes (1406): ABCB4, ABL1, ACACA, ACACB, ACKR1, ACKR3, ACOX1, ACSL4, ACSL5, ACSS2, ACTA2, ACTB, ACTC1, ACTL6A, ACVR1, ACVR1B, ACVR1C, ACVR2A, ACVRL1, ADA, ADAM12, ADAMTS12, ADAMTS13, ADCYAP1, ADIPOQ, ADORA2B, ADRA1A, ADRA1B, ADRA1D, ADRB2, ADRB3, AFF1, AGA, AGER, AGO2, AGPAT2, AGT, AHR, AIP, AKR1B1, AKT1, AKT2, AKT3, ALDH1A1, ALDH1A2, ALDH2, ALKBH1, ALKBH5, ALOX12, ALOX15, AMER1, AMH, AMOT, AMOTL1, AMOTL2, ANGPT1, ANGPT2, ANLN, ANXA1, ANXA2, ANXA7, AP2M1, API5, APOE, APP, AQP11, AR, AREG, ARHGAP31, ARHGDIA, ARHGDIG, ARID1A, ARID5B, ARNT2, ARSA, ASCL1, ASCL2, ASXL1, ATF2, ATF3, ATF4, ATF5, ATF6, ATIC, ATM, ATN1, ATP2A2, ATP7B, AURKA, AURKB, AVP, BAG1, BAG6, BANP, BARD1, BARX2, BATF2, BAX, BBC3, BCAR1, BCAS2, BCKDHA, BCL2L12, BCL6, BDNF, BGN, BID, BIRC5, BLVRA, BMAL1, BMI1, BMP10, BMP15, BMP2, BMP4, BMP6, BMP7, BMPER, BMPR1B, BMPR2, BMX, BNIP3L, BRCA1, BRCA2, BRD2, BRD4, BRD7, BRMS1, BSCL2, BSG, BTBD7, BTG2, BTG3, BTK, BTNL2, BUB1B, C5, C9, CAB39L, CACNA1C, CALCA, CAMK2N2, CAMK4, CAMP, CARM1, CASP3, CASP8, CASQ2, CASR, CAST, CAT, CAV1, CAV3, CBX2, CBX3, CBX4, CBX5, CCDC3, CCL11, CCL2, CCL5, CCN1, CCN2, CCN3, CCN5, CCND1, CCNE1, CCNK, CCNT1, CCR2, CCT5, CD14, CD209, CD24, CD28, CD36, CD38, CD40, CD40LG, CD44, CD53, CDC27, CDC37, CDC73, CDCA7L, CDH11, CDK1, CDK12, CDK19, CDK2, CDK4, CDK9, CDKN1A, CDKN1B, CDKN1C, CDKN2A, CDKN3, CDX2, CEBPA, CEBPB, CEBPE, CEBPZ, CELA2A, CERS2, CGA, CGAS, CHADL, CHCHD5, CHD1, CHD7, CHEK1, CHEK2, CHFR, CHI3L1, CHRM1, CHRM3, CHUK, CIDEC, CIP2A, CKS2, CLDN7, CLEC4G, CLOCK, CLU, CMA1, CNBP, CNOT7, CNR1, COL18A1, COL1A1, COL4A3, COL9A1, COLQ, COMMD3-BMI1, COP1, COX4I1, CR1L, CREB1, CREB3L4, CREBBP, CREM, CRH, CRTC1, CSF1, CSF2, CSF3, CSNK2A1, CST5, CTBP1, CTCF, CTNNB1, CTR9, CTSG, CTSS, CUL4B, CUX1, CXCL12, CXCL8, CXCR4, CXXC4, CYB5R4, CYP11B2, CYP1A1, CYP1B1, CYP7A1, DAB2IP, DACH1, DAP3, DBF4B, DCAF1, DCN, DDB1, DDB2, DDIT3, DDR1, DDX17, DDX24, DDX3X, DDX5, DEF6, DESI2, DGAT2, DGCR8, DGKE, DIAPH1, DICER1, DKK1, DLL1, DLL3, DLL4, DLST, DLX3, DLX4, DMD, DMP1, DMTF1, DNAH8, DNASE2, DNMT1, DNMT3B, DOCK8, DPP4, DPY30, DRP2, DTX1, DUSP1, DUSP5, DYRK1A, DYSF, E2F1, E2F2, E2F3, E2F4, E2F5, E2F6, E2F7, E2F8, ECSIT, EDN1, EDNRA, EEF1A1, EEF2K, EFEMP2, EFNA1, EFNA2, EFNA3, EFNA4, EFNA5, EGF, EGFR, EGLN1, EGR1, EGR2, EGR3, EHD2, EHF, EIF2AK2, EIF2AK4, EIF3E, EIF4B, EIF4E, EIF4EBP1, EIF4EBP2, EIF4G1, EIF4G2, EIF5A, ELANE, ELAVL1, ELK1, ELK4, ELP3, ENG, EOMES, EP300, EP400, EPAS1, EPCAM, EPHA2, EPHB6, EPN3, EPO, ERBB2, ERBB3, ERBB4, ERCC1, ERCC4, EREG, ERF, ERFE, ERG, ERN1, ERVW-1, ESR1, ESR2, ETS1, ETV1, ETV4, ETV5, EWSR1, EZH2, F10, F2, F2R, F2RL1, F3, F7, FADD, FAM3B, FANCC, FANCD2, FAS, FASN, FBLN5, FBN1, FBXW7, FEV, FGF1, FGF10, FGF18, FGF19, FGF2, FGF3, FGF4, FGF8, FGFR1, FGFR2, FGFR3, FGFR4, FHIT, FICD, FLCN, FLT1, FLT3, FMR1, FN1, FOLR1, FOS, FOSB, FOXA1, FOXC2, FOXD3, FOXF1, FOXL2, FOXM1, FOXO1, FOXO3, FOXO4, FOXP1, FOXP3, FRMD6, FRS2, FSCN1, FSHB, FSHR, FST, FSTL3, FUT4, FUT8, FZD8, FZD9, FZR1, GAB1, GAB2, GAB3, GABPA, GABPB1, GAPDH, GAS2L3, GAST, GATA1, GATA2, GATA3, GATA4, GATA6, GBX2, GDF11, GDF2, GDF5, GDF9, GDNF, GFI1, GH1, GJA1, GLI1, GLI3, GLIS2, GLS, GMNN, GNA12, GNA14, GNA15, GNAQ, GNAS, GNB1, GNB2, GNL2, GON4L, GPER1, GPR39, GPR4, GPS2, GPX1, GRP, GSK3B, GSTA4, H1-2, H2AX, H2AZ1, H3C14, HAND2, HAS1, HBP1, HCAR2, HDAC1, HDAC10, HDAC2, HDAC3, HDAC4, HDAC5, HDAC6, HDAC8, HELLS, HES7, HEXIM1, HEY1, HEY2, HGF, HIC1, HIF1A, HIF3A, HLA-B, HLX, HMGA1, HMGB1, HMGB2, HMOX1, HNF1A, HNF1B, HNF4A, HNRNPA2B1, HNRNPK, HOXA10, HOXA5, HOXA9, HOXB7, HOXC6, HOXC8, HOXD10, HOXD3, HPSE, HRAS, HSF1, HSP90AA1, HSP90B1, HSPA5, HSPA9, HSPB1, HSPG2, HTATIP2, HTR4, HTT, HYAL1, ID1, ID2, ID3, ID4, IDH1, IDH2, IFI16, IFIH1, IFNA10, IFNA14, IFNA16, IFNA2, IFNA21, IFNA4, IFNA5, IFNA6, IFNA7, IFNA8, IFNAR1, IFNAR2, IFNB1, IFNG, IFNGR1, IFNL1, IFNL2, IFNL4, IFT88, IGF1, IGF1R, IGF2, IGF2BP1, IGFBP2, IGFBP7, IKBKB, IKBKG, IKZF1, IKZF3, IL11, IL12A, IL12B, IL13, IL15, IL17A, IL17RA, IL18, IL19, IL1A, IL1B, IL1R1, IL1RN, IL2, IL20, IL21, IL22, IL27, IL2RG, IL3, IL31, IL33, IL4, IL5, IL6, IL6R, IL7, ING1, ING5, INHA, INHBA, INS, INSIG1, INSIG2, INSR, IPMK, IRAK3, IRAK4, IRF1, IRF2, IRF3, IRF4, IRF5, IRF6, IRF7, IRF8, IRF9, IRS1, IRS2, ISG15, ISL1, ISX, ITGA3, ITGA4, ITGA6, ITGA9, ITGAV, ITGB1, ITGB1BP1, ITGB2, ITGB3, ITGB4, ITGB6, JAG1, JAK1, JAK2, JUN, JUNB, JUND, KAT5, KAT6A, KCNK2, KCNK9, KDM1A, KDM3A, KDM4C, KDM5A, KDM5B, KDM8, KDR, KEAP1, KIF3A, KITLG, KL, KLF11, KLF15, KLF2, KLF4, KLF5, KLF6, KLK4, KLKB1, KMT2A, KMT2C, KMT2D, KMT2E, KRAS, KRIT1, KRT14, L1CAM, LAMA1, LAMA2, LAMC1, LAMTOR1, LAMTOR5, LATS1, LATS2, LCK, LCN2, LCOR, LDLR, LEP, LEPR, LETMD1, LGALS1, LGALS3, LIF, LILRB1, LIMS1, LIMS2, LIN28A, LIN9, LIPE, LLGL2, LMNA, LMNB1, LMX1B, LNX2, LONP1, LOXL2, LPA, LRAT, LRP2, LRP6, LRPAP1, LRPPRC, LTBP1, LTBP4, LTBR, LYL1, MACROH2A1, MAD2L1, MAFB, MAFF, MAGED1, MALSU1, MAML1, MAML2, MAML3, MAP2K1, MAP2K2, MAP2K3, MAP2K4, MAP2K5, MAP2K6, MAP2K7, MAP3K14, MAP3K5, MAP4K4, MAPK1, MAPK14, MAPK3, MAPK7, MAPK8, MAPK9, MAPKAP1, MAPT, MAVS, MAX, MAZ, MB, MBD2, MBD4, MBTPS1, MCPH1, MDGA2, MDM2, MDM4, MECOM, MECP2, MED1, MED12, MED13, MED13L, MED15, MED28, MEF2C, MEF2D, MELK, MEMO1, MEOX2, MET, MFSD2A, MGAT3, MGP, MIA, MIB1, MIF, MITF, MKNK1, MKX, MLLT3, MLX, MLXIP, MLXIPL, MMP1, MMP12, MMP14, MMP2, MMP3, MMP9, MNT, MOG, MRPL12, MRPL14, MRTFA, MRTFB, MS4A1, MSI2, MSLN, MSTN, MSX2, MTA1, MTF1, MTF2, MTOR, MTPN, MUC4, MXD1, MXI1, MYB, MYBL2, MYC, MYCBP2, MYCN, MYD88, MYOC, MYOCD, MYOD1, MYOG, MYSM1, NAB2, NAE1, NAMPT, NANOG, NCF1, NCOA3, NCOA4, NDN, NDP, NDUFA13, NEDD4, NEDD9, NEK7, NELFA, NELFB, NELFCD, NELFE, NEUROG1, NF1, NFAT5, NFATC2, NFE2L2, NFKB1, NFKB2, NFKBIA, NFKBIB, NFKBIE, NFYA, NFYB, NFYC, NGF, NGFR, NGLY1, NKX2-1, NKX2-3, NKX3-1, NLRP12, NLRP3, NLRX1, NME1, NMNAT1, NMU, NOD2, NONO, NOS2, NOSTRIN, NOTCH1, NOTCH2, NOTCH3, NOTCH4, NOX1, NOX4, NOX5, NPC1, NPFF, NPPB, NPR1, NPSR1, NR0B2, NR1H3, NR1I3, NR3C1, NR3C2, NR4A1, NRAS, NREP, NRG1, NRG2, NRIP1, NRXN1, NSD2, NSUN3, NSUN6, NTRK1, NTRK2, NUCLEOLIN, NUMBL, NUP62, NUPR1, OBP2B, OCLN, OGA, OGT, OLFM2, OLR1, ONECUT1, OSM, OSMR, OTX2, P2RY4, PAEP, PAF1, PAK1, PAK4, PAPOLA, PARP1, PARP14, PARP9, PARPBP, PAX1, PAX3, PAX5, PAX6, PAX7, PAX8, PBRM1, PBX1, PBX2, PCBP1, PCBP2, PCGF2, PCYT1A, PDGFB, PDGFC, PDGFRA, PDGFRB, PDLIM2, PDPK1, PDX1, PELP1, PFKFB3, PGF, PGR, PHF1, PHF12, PHF6, PHF8, PIAS1, PIK3CA, PIK3R1, PIK3R2, PIM1, PIN1, PITX2, PIWIL4, PKD1, PKM, PKNOX1, PLA2G4A, PLAA, PLAT, PLAU, PLAUR, PLCG2, PLCL1, PLCL2, PLG, PLIN5, PLK1, PLK2, PLSCR1, PML, PNKP, PNN, PNPLA2, POLDIP3, POLG, POLR2A, POLR3G, POR, POSTN, POU2AF1, POU2F1, POU2F2, POU5F1, PPARA, PPARG, PPARGC1A, PPARGC1B, PPIF, PPP1R13B, PPP1R13L, PPP3CA, PPP5C, PRAG1, PRAME, PRDM1, PRKAA1, PRKAA2, PRKAG3, PRKCA, PRKCB, PRKCD, PRKCE, PRKCZ, PRKD1, PRKDC, PRKG1, PRL, PRLR, PRNP, PROC, PROCR, PRPF19, PSEN1, PSEN2, PSMB11, PSME3, PTEN, PTGER2, PTGER4, PTGES, PTGES3, PTGS1, PTGS2, PTH, PTHLH, PTK2, PTP4A1, PTP4A3, PTPN11, PTPN3, PTPRJ, PTPRR, PTTG1, PTX3, PUF60, RAB7A, RABL6, RAC1, RACK1, RAD21, RAE1, RAF1, RARA, RARB, RASSF1, RASSF3, RASSF5, RASSF6, RB1, RBCK1, RBL1, RBL2, RBM14, RBM17, RBM5, RBPJ, RBX1, RCAN1, RCE1, RECK, REL, RELA, REN, RET, RETN, RETNLB, RFX1, RFX2, RHOA, RHOJ, RICTOR, RIGI, RIPK2, RLN2, RNASEH2A, RNASEH2B, RNASEL, RNF126, RNF187, ROCK1, ROCK2, ROR1, ROR2, RPS15, RPS6KA2, RPTOR, RRM2B, RRP1B, RTN4, RUNX1, RUNX2, RUNX3, RUVBL1, RXRA, RXRB, RYK, RYR1, S100A11, S100A4, S100A6, S100A8, S100A9, S1PR2, S1PR3, SAA1, SAFB, SAFB2, SALL2, SAMSN1, SASH1, SAT1, SATB1, SATB2, SAV1, SBDS, SCAP, SCGB1A1, SCGB3A2, SCX, SDC2, SDC4, SELP, SEMA7A, SERPINF1, SETD2, SF1, SFN, SFPQ, SFRP1, SFTPA1, SFTPD, SGK1, SGPL1, SGPP2, SH3TC2, SHC1, SHH, SHOX, SIAH2, SIM1, SIN3A, SIN3B, SIRT1, SIRT2, SIRT3, SIRT6, SIX5, SKI, SKIL, SKP2, SLC12A2, SLC13A1, SLC13A5, SLC29A1, SLC2A1, SLC8A1, SMAD1, SMAD2, SMAD3, SMAD4, SMAD5, SMAD7, SMARCA1, SMARCA2, SMARCA4, SMARCB1, SMARCD1, SMARCD3, SMARCE1, SMOC2, SMURF2, SNAI1, SNAI2, SNCA, SNCG, SNIP1, SOCS1, SOCS3, SOD1, SOST, SOX1, SOX10, SOX11, SOX2, SOX3, SOX4, SOX7, SOX9, SP1, SP100, SP110, SP3, SPARC, SPDEF, SPHK1, SPI1, SPIB, SPP1, SPRY2, SPRY4, SPTLC2, SRA1, SRC, SREBF1, SREBF2, SRF, SRPK1, SRSF1, SRSF3, SSRP1, SST, STAMBP, STAT1, STAT2, STAT3, STAT4, STAT5A, STAT5B, STAT6, STC1, STING1, STK11, STX2, STX3, SULT1E1, SUMO2, SUMO3, SUPT16H, SURF1, SUZ12, SYF2, SYK, SYVN1, TAB1, TAC1, TADA3, TAF1, TAF4, TAF4B, TAL1, TAS1R3, TASP1, TBP, TBX2, TBX5, TBXT, TCF12, TCF3, TCF4, TCF7L1, TCF7L2, TCOF1, TCP1, TDO2, TEAD1, TEAD2, TEAD3, TEAD4, TENM1, TERF2IP, TERT, TFAP2A, TFAP2B, TFAP2C, TFAP4, TFDP1, TFDP2, TFE3, TFPI, TFPI2, TFRC, TGFA, TGFB1, TGFB2, TGFB3, TGFBR1, TGFBR2, TGM2, THBS1, THBS2, THBS4, THOC1, THPO, THRB, TIAM1, TICAM1, TICAM2, TIFA, TIMP1, TIMP2, TIMP3, TIMP4, TLE1, TLE3, TLR3, TLR4, TLR7, TLX1, TMPO, TMSB4X, TNC, TNF, TNFAIP2, TNFAIP3, TNFRSF1A, TNFRSF1B, TNFSF10, TNFSF11, TNFSF13B, TNFSF14, TNFSF8, TOB1, TOP2A, TOPBP1, TOPORS, TP53, TP53INP1, TP63, TP73, TPM3, TRADD, TRAF2, TRAF3IP2, TRAF6, TREM1, TRIB3, TRIM21, TRIM24, TRIM28, TRPC3, TRPM7, TRPM8, TRPS1, TRPV6, TRRAP, TSC1, TSC2, TSPYL5, TTYH1, TWIST1, TWIST2, TXNDC5, TXNRD1, UBR5, UCHL1, UGCG, UIMC1, UPF1, UPF2, URI1, USF1, USF2, USP1, USP11, USP18, USP24, USP36, USP42, USP7, UXT, VCAN, VDR, VEGFA, VEGFB, VGLL3, VHL, VIP, VTN, VWF, WDR5, WNT1, WNT11, WNT3A, WNT5A, WNT5B, WT1, WWOX, WWTR1, XBP1, XDH, XPO1, YAP1, YBX1, YOD1, YY1, ZBED1, ZBED6, ZBTB10, ZBTB16, ZBTB17, ZBTB33, ZBTB48, ZBTB7A, ZBTB7B, ZEB2, ZFHX3, ZFP36, ZFP57, ZMIZ1, ZMPSTE24, ZMYND10, ZNF106, ZNF217, ZNF423

Column: pgen.1008743.s020.xlsx-2_Upstream_regulators-Supplementary_Table_12_Pathway_analysis_of_WHIM2_PDX_mammary_gland_tumor_vs_lung_met_RNA-seq_comparative_analysis
Caption: models, KRAS signalling was significantly elevated in metastatic PDX tissue relative to primary tumor (S10–**S12**)  Pathway analysis of WHIM2 PDX mammary gland tumor vs. lung met RNA-seq comparative analysis.Pathway analysis of RNA sequencing DESeq2 results of PDX mammary gland tumors compared to spontaneous lung metastases downloaded from the 2019 Alzubi et.al article Additional File 10 [35]. Sheet1: Pathway analysis. Sheet2: Upstream regulator analysis(XLSX)  Click here for additional data file
Genes (350): A2M, ABCA4, ABCC8, ABCC9, ACO1, ACP1, ADAM15, ADORA2A, AKT1, ALDH2, ALKBH1, ALKBH5, APOA1, APOE, APP, AR, AREG, ARHGAP31, ARHGEF25, ARNT2, ARRB2, ATF4, ATF6, ATF6B, ATN1, ATP2A1, BCAP31, BCS1L, BDNF, BMP15, BMP2, BMP7, BMPR2, BRD2, C1QA, C9orf72, CAB39L, CALCA, CCKBR, CCN2, CCND1, CCNK, CCR1, CD24, CD247, CD28, CD38, CD44, CDH13, CDK19, CDK8, CDK9, CEBPA, CELF1, CFL1, CHCHD4, CLPP, CNOT6L, COL18A1, CPT1C, CRTC3, CSF3, CSNK1A1, CST5, CTNNB1, CUX1, CXCL12, CYP51A1, DAP3, DCX, DDOST, DDX21, DNAJC3, EAF2, EDNRB, EGF, EGFR, EGR2, EGR3, EHD2, ELK1, ELL2, ELOC, ELP1, EMP2, EPHB1, EPO, ERBB2, ERG, ERN1, ESR1, ETV4, ETV5, EZR, F2, FAS, FAT1, FBXL5, FGF10, FGF4, FLCN, FLNA, FLT1, FNDC5, FOS, FOXO4, FRAT1, FRS2, GAS7, GAST, GCG, GCK, GFAP, GH1, GLIS2, GLS, GLUL, GNA12, GNA15, GPC1, H1-6, HAO1, HELLS, HIF1A, HNF4A, HOXA9, HOXD10, HRAS, HRG, HSD11B1, HSF2, HTT, ID2, IGF1R, IGF2BP3, IKBKB, IL15, IL1A, IL2, IL3, IL5, IL6, IL6ST, ILK, INHBA, IREB2, IRF8, ISL1, ITGB3, ITGB4, JAG2, KCNJ11, KCNQ2, KDM5A, KLF3, KRAS, LAMA4, LAMB1, LAMP2, LAMTOR1, LDHB, LDLR, LETM1, LGALS3, LIF, LONP1, LRP6, LRPPRC, LSP1, LTA, MALSU1, MAP3K14, MAP4, MAP4K4, MAPK1, MAPK10, MAPK14, MAPK3, MAPK9, MAPT, MBD2, MBNL1, MBNL3, MCU, MEIS1, MITF, MKNK1, MLXIPL, MMP12, MMP14, MMP9, MPZ, MRPL12, MRPL14, MTOR, MXD3, MXD4, MXI1, MYBL2, MYC, MYCN, MYD88, MYOC, MYRF, NCAM1, NEIL2, NFE2L2, NFKBIA, NFYA, NGF, NKX3-1, NOTCH1, NPTX1, NR1H3, NR1H4, NR4A1, NRG1, NSUN3, NUCLEOLIN, OGA, OMA1, OSM, PAF1, PAPOLA, PBRM1, PDCD10, PDCD4, PELP1, PGR, PHF6, PIM1, PIN1, PINK1, PKM, PKNOX1, PLA2R1, PLAA, PLAG1, PLCB1, PLD1, PLIN5, PNKP, POR, POU4F1, PPARGC1A, PPARGC1B, PPIF, PPP1R13L, PPP4R3B, PRDM8, PRKAG3, PRKCB, PRKCE, PRKCZ, PRL, PSEN1, PSEN2, PSMB11, PTEN, PTP4A1, PUF60, QKI, RAB1B, RAF1, RANBP9, RAPGEF1, RELA, REST, RETNLB, RHOC, RHOJ, RICTOR, RNASEH1, RND3, RNF4, ROCK1, ROCK2, RYR1, S1PR2, S1PR3, SAFB, SART1, SDCBP, SEL1L, SEMA3F, SGPP2, SIRT3, SIRT6, SLC12A2, SLC25A33, SMARCA4, SMTNL1, SMYD1, SNAI1, SOCS1, SOX2, SOX3, SP110, SPOP, SPRY2, SPZ1, SREBF1, SREBF2, SRSF3, SS18, STK11, STOX1, SURF1, SYVN1, TAL1, TCF7L2, TEAD1, TFE3, TFF3, TGFB1, TGFB3, TGFBR2, TLE3, TNF, TNFSF10, TNFSF11, TOR1A, TOX, TP53, TRAF3, TRAP1, TRG, TRIB3, TRIM24, TWIST1, TXLNG, UBA6, UCP1, UFL1, VAMP7, VANGL2, VCAM1, VEGFA, VHL, WBP2, WNT1, WSB1, XBP1, XDH, YAP1, ZAP70, ZBTB16, ZC3H10, ZKSCAN3, ZMIZ2
